Paper: PMC11099117
Gene lists read by software from the paper's tables and supplementary files (Rummagene). Names were converted to human gene symbols, whatever the organism studied; row order is not kept.

Column: 41392_2024_1825_MOESM1_ESM.docx-6-Unnamed_0
Genes (8): ARID1A BCOR DDX3X DNMT3A DOT1L FAT1 KMT2D STAT3
